Gene lists read by software from the paper's tables and supplementary files (Rummagene). Names were converted to human gene symbols, whatever the organism studied; row order is not kept.

Genes (8): KCNIP4, GLCCI1, SFXN1, CELF2, KANK1, HK2, ABCA12, CDH8
Column: v1.xml-Table_2-Gene

Paper: PMC3667396
